Paper: PMC4176963
Source: Rummagene, which extracts columns of genes from supplementary tables. Genes are given as human symbols even where the study used another organism, and not in the table's order.

Column: pone.0108133.s004.xls-HOX_cluster_profiling-Unnamed_23
Caption: four human HOX loci for both lncRNAs and coding transcripts was presented in the **Table S4**  HOX cluster profiling. (XLS)  Click here for additional data file
Genes (27): HOXD11, HOXD10, HOXA1, HOXD1, HOXB3, HOXB7, HOXA7, HOXA4, HOXC10, HOXA11, HOXA10, HOXB4, HOXA9, HOXC12, HOXC5, HOXC6, HOXB9, HOXB6, HOXB1, HOXB2, PRAC1, HOXB13, HOXD9, HOXA6, HOXC8, HOXA2, HOXC11

Column: pone.0108133.s005.xls-A_vs_B-Unnamed_13
Caption: coding gene pairs (distance <300 kb) between PR and PD groups were showed in **Table S5**  LincRNAs and their nearby coding gene data. (XLS)  Click here for additional data file
Genes (516): DCAF7, ATAD2, TKTL1, TRIM73, CCND3, C17orf58, ZHX2, BABAM2, OMD, DRC12, ZXDC, VMA22, PTPN20, PAK1IP1, SULF2, VN1R4, IL32, AUP1, TPCN2, SPRR2D, SPINT1, GLRX5, RARRES2, CIMIP2A, CD164, PLAT, KLF5, BMAL1, SNRNP200, FAS, NAA15, PIEZO2, PTCH1, TGFBI, TALDO1, ZNF74, PODNL1, BTBD1, NPAS2, SAFB2, KIDINS220, ZNF3, TMEM134, IFT22, RBPMS, SEC31B, ATXN10, VAMP7, POU5F1B, ATG4D, PLEKHF2, SLC22A23, CCDC191, SACK1B, PRSS21, CALML5, GCLC, BANP, ISG15, SPRY1, LPAR6, DERL3, HSPB1, APOBEC3H, NEMF, BCR, SPRR2F, DEFB4B, PTGDS, PAFAH1B1, BCL7B, DCTN6, SH2B1, GNRHR, SCFD2, FAM25C, CYP4F12, NRP1, ANKRD11, PRSS3, TBX10, CAMKK2, PCED1B, PPP6R2, RASL11B, TERT, NRG1, SPCS2, NACAD, LYPD3, RD3, TUBB2A, SPRR2E, CCSAP, SLC30A1, KAT5, RPAP2, KCNK7, SMARCB1, SPARC, EXOC1, NLE1, DRD4, TXNIP, PIK3CB, LRRC1, SULT2B1, TREM1, C15orf40, UBL4A, ARF6, H2BC9, NSUN5, FOXD3, TEX28, CSPG4, KNL1, INAFM1, USF3, RAB3IL1, DEFB4A, IL37, IL1RN, CORO1B, RNASE7, CDYL, TRIM50, IL36G, PRSS22, PKIG, CCDC74B, ZNF737, CD52, RASSF3, GRWD1, VPS4B, FN1, KLK15, MYO18B, KCNQ2, ANAPC15, ACBD5, CCDC107, CCDC74A, KEAP1, MED6, NMB, NRBP1, CD79B, RNF32, KMT5B, KITLG, GALNT18, FAM209B, AKR1C4, TRIM69, EGFLAM, DEF8, FOXD4L1, SPRR2A, CIBAR2, RIBC2, WRNIP1, SCO1, KLK3, ASPRV1, SIGLEC6, GLUD1, LAGE3, GTF2F1, SLC17A4, RAB40B, KIF23, DSC3, SIAH2, TNNT3, ANK3, STRADA, SPATA21, SHMT1, TMEM141, UBE2Q2, CD53, ZNF493, CENATAC, TRA2B, PPP6R3, POLD4, WDR54, HPRT1, MFHAS1, CATSPERD, CST7, CPSF2, GATD1, DYNLRB2, CLDN17, TMEM11, RPS6KB2, NAPA, ALDOC, XPO5, DSC2, CAMK2B, PAQR4, DGCR8, COL14A1, ANKRD35, CHMP4C, RAB7A, FOLH1, RABL6, PBX1, SNAI1, SPRR2B, SERPINB3, AMIGO2, SHF, WDR3, CLDN15, GH1, DHCR7, KLK8, LIX1L, USP47, RAD51, SPRR4, PLOD3, KLK6, SLC29A1, BUB1B, DUOX1, ZNRD2, NEK11, SMPD4, DMRTC1B, PGAP2, PRR9, CHID1, DEAF1, RPUSD2, PIAS3, PAK6, SLC26A1, NDUFV1, RNF19A, SYNC, TMX1, H2AC21, PSMG4, KCNA3, MRPS10, ASPN, ZNF287, CEACAM19, ESYT2, BBC3, HES4, CHP1, RHOV, UMPS, A1CF, TBL1XR1, DCTN1, RECK, LYSET, PCDH1, CSNK2A3, EMD, IKBKE, PEX11A, SPRR1B, ALDH3B2, ITGB3, GOLGA6D, PPP2R5C, POLE3, ZAP70, CD302, XPA, LIMK2, UGDH, ILF3, CASS4, HLA-G, SPECC1, IFITM10, ATXN3, NUSAP1, FAM89B, AKAP13, OIP5, TBC1D8, PPIL6, BCL11A, ACTR3, RHBDD2, GABBR1, TARS3, C3, NUDT8, CA6, YDJC, KIF18A, PSG5, L2HGDH, ITGB5, PTPA, POM121, IFT57, AKR1C2, EIF5, BRME1, PTGES, ABI1, LRRC10B, SPACA4, TAGAP, FBXO32, OR2S2, RNF169, CXCL14, ARRB1, NAA50, RNASE1, TPM2, PKP3, DHRS4L2, MARCHF7, ARMC9, SLC31A2, AKR1C1, CD200R1, FAM227B, CDKL2, BAIAP2, EHBP1L1, ARHGEF39, PLPBP, PSMD13, CD151, SERTAD4, ABTB1, CCL26, FCHSD2, GTSE1, PRSS33, PURB, H3C4, PLAAT3, MRNIP, APBB3, MUCL1, SETD9, LCE1E, CACNA1I, CH25H, SNX30, RAB6C, DUOXA2, FAM25A, APOC1, SPNS1, AHCY, H4C3, KLK11, EEFSEC, DEFA3, LAMTOR1, DSCC1, SLC25A1, KRTCAP3, MMP11, KREMEN2, KLK13, ATP6V1A, ACVR1C, TANK, CADM1, RCOR3, ASB7, HNF4A, BAG5, SPPL3, H2AC14, SLC16A1, LGALSL, LRRIQ1, SLCO2B1, ADIRF, RTN3, ARHGAP29, HRAS, BAZ1B, RABL2A, CFTR, AK9, CHRDL2, TMEM143, TEDC1, BBX, TBC1D2, MAP3K1, BRCA1, CDRT15L2, TSPAN10, PLIN3, HOXD10, C22orf15, INPPL1, PPP1R3G, RPP40, CBLC, NAPSA, PSMD11, KPLCE, MTUS1, ACOXL, PTDSS2, TMC5, TLCD3A, GTPBP8, KCTD5, PPP1R11, KTN1, NUP98, TSLIG1, MAPKAPK2, DHRS4, ART1, SLC2A5, RELA, CALML3, MARCKS, ZNF429, PRRX2, TMPRSS11B, TIMM22, SLC12A7, JAG1, SERPINB5, GSTP1, ITPKA, POLM, TPM4, PSG6, BLOC1S3, KLC1, CARD8, TRAPPC6A, CDK5R1, PLA2G10, POLE2, NRARP, SBF1, ATP23, SLC41A3, LMNTD2, PLA2R1, TMEM54, IL18BP, MARK3, RAB8A, ALOX15B, NDRG2, MBOAT2, MEIS3, PDE6B, NRG4, BMP7, PDS5A, DMBT1, AKR1C3, CSTL1, LRRC15, CLTCL1, PEDS1, HCFC1R1, DEFB1, DBNL, SLC30A7, RNASEL, TMLHE, RNF185, HHLA2, PPP1CA, SERPINE1, TMEM178A, RHOG, RHCG, GPN1, TSR1, COL9A3, SOX14, KLK12, RNF19B, FOXE1, PAX8, SERPINB13, RALB, SOX2, SELENOT, TUBB3, PSG2, WDR19, MXD1, ROPN1L, EFNB1, RSPH9, BICD2, ADGRL4, IRF6, HLA-DQB2, SLC4A3, NADSYN1, MTA1

Column: pone.0108133.s003.xls-A_vs_B-Unnamed_13
Caption: expressed enhancer-like lncRNAs and their nearby coding genes (distance, 300 kb) were showed in **Table S3**  Enhancer-like lncRNAs and their nearby coding genes. (XLS)  Click here for additional data file
Genes (80): PRSS3, PRR9, SLC16A1, TBC1D8, TXNIP, SLC4A3, RNF19B, GCLC, HNF4A, NPAS2, PRRX2, PTPA, PSG2, SNAI1, LPAR6, PEDS1, HES4, HLA-G, PSG5, AKR1C1, PSMG4, KPLCE, SPRR2D, TAGAP, TANK, CA6, TSLIG1, SPRR2A, MARCKS, PSG6, SPRR1B, FAM209B, CASS4, SLC22A23, RABL2A, ACOXL, CST7, LCE1E, C17orf58, TUBB2A, LRRC1, RNASEL, WRNIP1, AKR1C3, TMEM54, LIX1L, JAG1, ISG15, CALML5, AKR1C4, SPRR2B, ANKRD35, ADGRL4, PKIG, SETD9, SLC2A5, ACTR3, DGCR8, SPRR4, GABBR1, PTGES, HPRT1, SYNC, LGALSL, SPRR2F, RNF185, CLTCL1, ARHGAP29, PIAS3, LIMK2, LYPD3, SEC31B, RNF32, CSTL1, CALML3, SLC25A1, SPRR2E, AKR1C2, IRF6, MAP3K1

Column: pone.0108133.s006.xlsx-AC006050_3-GeneSymbol_1
Caption: correlated with many members of the NER pathway such as DDB2, POLE2 and MNAT1 (**Table S6**)  Pearson correlation coefficients of AC006050.3-003. (XLSX)  Click here for additional data file
Genes (91): CD44, KRT77, KEAP1, MGME1, ZMAT3, ZNF429, SPRR2B, NSUN5, DBT, PI3, KRT19, GRHL3, SETD9, ACAA2, CPSF2, RAD51C, CAMK1D, ATP1B3, SPRR2F, NFE2L2, SPINT1, MAST4, CSRP2, AMY1C, KCTD1, CAPNS2, GMNN, SACK1B, S100A2, MAP6, AP2M1, SPRR2E, ID1, POF1B, EIF5, CDH13, DSC3, RAB6A, NUP98, FABP5, MNAT1, CEACAM1, GPR87, PROM2, EIF2S1, SPINK5, GJB5, SEC31A, GLRX5, GCLM, PSMA3, CLNS1A, PIM3, DSG3, IFI27L1, IL1RN, VSNL1, SERPINB13, NECTIN3, TRIM21, TPD52L1, FXYD3, CNBP, SSR2, PCOLCE, LYPD3, NAA50, ST3GAL5, BCL7B, PPM1A, CHEK2, S100A9, CRELD1, DDB2, DNA2, CD82, CAMKMT, UBQLN2, DPP4, S100A14, ZNF680, SPRR2A, NRARP, ACER3, POLE2, BLCAP, IFI16, KCNA3, RGS5, CCDC136, DBI
